Paper: PMC7530892
Source: Rummagene, which extracts columns of genes from supplementary tables. Genes are given as human symbols even where the study used another organism, and not in the table's order.

Column: fphys-11-533690.nxml--Target_gene
Caption: mix (Vazyme), 1 μL of cDNA, nuclease-free water and 300 nM of each primer (**Table 1**)  Primers used for qRT-PCRCD68CD163CD206Col1a1Col3a1gp91phoxIL-1βIL-6TNF-aINF-γCCL2CCL3CCL5CCR2CXCR4CXCL12MMP-1MMP-2MMP-9MMP-14TGF-βGAPDH
Genes (15): CCL2, CCL3, CCL5, CCR2, CD163, CD68, CXCL12, CXCR4, GAPDH, IL6, MMP14, MMP2, MMP9, MRC1, TNF
